Paper: PMC9729293
Gene lists read by software from the paper's tables and supplementary files (Rummagene). Names were converted to human gene symbols, whatever the organism studied; row order is not kept.

Column: 41598_2022_25808_MOESM10_ESM.xls-six_transcript_factor_set-A1
Caption: three major paths regulated by six transcription factor sets (Fig. 5b–d and Supplementary Data **S9**)  Dataset S9
Genes (23): SOX4, OTX2, SOX3, PITX2, FOXM1, SOX11, SOX18, ZNF219, SOX15, HLF, TCF7L2, PATZ1, HOXA7, SOX14, SOX5, SOX12, TEAD2, HIC1, SOX8, SRY, SOX2, OTX1, SOX21

Column: 41598_2022_25808_MOESM10_ESM.xls-six_transcript_factor_set-A2
Caption: three major paths regulated by six transcription factor sets (Fig. 5b–d and Supplementary Data **S9**)  Dataset S9
Genes (16): E2F7, E2F1, E2F5, TFDP1, PITX2, UBE4A, ELK4, E2F2, RB1, FOXN1, NFYA, SRPRA, PTGDR, YY1, E2F4, UBE4B

Column: 41598_2022_25808_MOESM10_ESM.xls-six_transcript_factor_set-B1
Caption: three major paths regulated by six transcription factor sets (Fig. 5b–d and Supplementary Data **S9**)  Dataset S9
Genes (50): NKX3-1, TEAD2, SETD2, NKX2-2, RFXANK, RFX1, CEBPA, HIC1, UBE4A, EGR4, POU5F1, PTGDR, TCF7, EGR2, EGR3, POU2AF1, NFYB, SRPRA, NKX6-2, FOXN1, POU3F1, UBE4B, PDX1, NHLH1, SP4, NFYA, E2F7, SOX5, TFDP1, ZNF219, MYC, E2F1, PATZ1, TFDP2, SOX9, E2F4, SP2, HES1, MTF1, LEF1, EGR1, ARNT, REST, SP1, RFX5, LHX3, SRY, RFXAP, MAX, HIF1A

Column: 41598_2022_25808_MOESM10_ESM.xls-six_transcript_factor_set-B2
Caption: three major paths regulated by six transcription factor sets (Fig. 5b–d and Supplementary Data **S9**)  Dataset S9
Genes (24): E2F4, EFNA2, LEF1, SOX5, FOXC1, GATA1, SOX10, E2F1, PDX1, STAT6, GATA3, GATA6, SRY, STAT4, FOXD1, STAT1, OTX2, SOX9, GATA2, TFDP1, SPIB, OTX1, TCF7, FOXO1

Column: 41598_2022_25808_MOESM10_ESM.xls-six_transcript_factor_set-C1
Caption: three major paths regulated by six transcription factor sets (Fig. 5b–d and Supplementary Data **S9**)  Dataset S9
Genes (27): IRF3, STAT2, TNFRSF1A, OAS3, JUNB, SND1, KCNH6, EPHB1, SART3, PSMD12, FSCN1, ATM, TPX2, ELK3, STAT1, IRF8, RELA, ELF4, IRF9, ERG, FOS, PIK3R3, JUND, SLC6A2, IRF5, IRF4, EFNA2

Column: 41598_2022_25808_MOESM10_ESM.xls-six_transcript_factor_set-C2
Caption: three major paths regulated by six transcription factor sets (Fig. 5b–d and Supplementary Data **S9**)  Dataset S9
Genes (26): AR, MAFF, IRF3, BACH2, TP53, SPIB, MAFK, STAT1, MAFG, IRF7, GABPA, IRF4, ETV4, STAT2, MAF, NFE2L3, IRF2, IRF9, SPI1, IRF6, NFE2, NFE2L1, IRF5, TEAD1, MAFB, IRF8
